Source: Rummagene, which extracts columns of genes from supplementary tables. Genes are given as human symbols even where the study used another organism, and not in the table's order.

Genes (12): BRAF, KRAS, LZTR1, MRAS, NRAS, PTPN11, RAF1, RIT1, SCD, SCD5, SOS1, SOS2
Column: v1.xml-Table_1-Sample_ID

Paper: PMC13521436
